Paper: PMC12025770
Gene lists read by software from the paper's tables and supplementary files (Rummagene). Names were converted to human gene symbols, whatever the organism studied; row order is not kept.

Column: cancers-17-01381.nxml-Table_2-Gene
Genes (11): VEGFA, BIN1, MST1R, CASP2, PKM, CCND1, CD44, RAC1, ENAH, FAS, MKNK2
